Paper: PMC13603165
Gene lists read by software from the paper's tables and supplementary files (Rummagene). Names were converted to human gene symbols, whatever the organism studied; row order is not kept.

Column: v1.xml-Table_2-Symbol
Genes (33): CUEDC1, POLR3B, KDM7A, MDFI, SLC12A1, HEATR6, SLC37A3, GRIK2, FOXP4, REG4, PRKAB2, FKBP4, FBN1, VEZF1, PCDHA4, HECW2, TCP11X2, HMGCS2, ITFG2, PCNT, SRSF1, RAB19, TEAD4, ALX1, DUT, NOTCH2, PLPP6, MRPS23, KCNA5, FAM78B, DYNLL2, TULP3, NTF3
